Paper: PMC8488198
Gene lists read by software from the paper's tables and supplementary files (Rummagene). Names were converted to human gene symbols, whatever the organism studied; row order is not kept.

Column: Table1.XLSX-Graves_disease-Ensembl_ID
Caption: Click here for additional data file
Genes (212): CUTA, IL4R, ITPR3, PPP1R11, ZNF785, PPTC7, CYP20A1, TAPBP, POU5F1, HFE, PACSIN1, UQCC2, GTF2H4, DHX16, HLA-F, HLA-DPB1, RXRB, MSH5, FCRL3, RING1, NFKBIL1, HSD17B8, APOM, MYL11, RAPH1, STX4, ATAT1, TAOK2, PYCARD, ZNF768, CNOT11, SAPCD1, TCF19, IFT81, MRPS18B, HLA-A, ZKSCAN8, WDR12, LSM2, NRM, H1-4, ZBTB21, GABBR1, ZSCAN26, HSPA1L, C4B, C6orf47, RNF5, PRSS36, FKBPL, TNXB, LST1, KIFC1, CCHCR1, ZNF48, HLA-DMB, NEU1, ABI2, BTN3A3, BAG6, PBX2, PPT2, TRIM39, SMIM29, ZNF646, RPP21, H2AC13, SKIC2, FBXL19, GNL1, STX1B, C4A, PRSS53, C2, ZBTB9, HSPB1, ZNF668, NOTCH4, HSPA1A, PGBD1, PRRT1, BCKDK, H2AC6, ZBTB22, FLOT1, KAT8, DDX39B, KDM8, IER3, TAP2, ZSCAN31, FBRS, B3GALT4, VWA7, HVCN1, LY6G5C, ZBTB12, TMEM219, SLC39A7, HSPA1B, VARS1, LY6G6C, HLA-DRA, CSNK2B, H2BC15, TSHR, TMPRSS3, PPP1R18, ZNF747, TRIM10, TRIM40, ALDOA, WDR46, ABCF1, MICB, HLA-DOB, HLA-G, CD28, RTKN2, TRIM31, BCL7C, ATXN2, PRR14, ATF6B, VPS52, ACAD10, HLA-DQA1, CTLA4, FCRL1, ABHD16A, DAXX, CREG2, C6orf136, SETD1A, CTF1, CUX2, HMGA1, OR2B6, MDC1, VKORC1, PHF1, ATP2A2, RSPH1, ZNF311, FUS, DXO, PRSS16, HLA-DPA1, HLA-B, BTN1A1, GPSM3, MPIG6B, PFDN6, LTB, ATP6V1G2, HLA-E, HLA-DQB2, PRR3, BOLA2B, NKAPL, LY6G6F, CYP21A2, ZNF267, NELFE, HLA-DMA, SYNGAP1, PRSS8, CLIC1, HIRIP3, AGPAT1, NCR3, TRIM26, ORAI3, POLR1H, PPP1CC, SRCAP, BRAP, RPL6, ZNF764, NBEAL1, TRAFD1, DDAH2, BRD2, CEP128, WHR1, EGFL8, TAP1, GPANK1, AGER, H2AC11, PSMB8, LY6G5B, TRAT1, TUBB, PSMB9, RGL2, LTA, RNF39, RPS18, HLA-DRB5, AIF1, VARS2, ZNF629, EHMT2, DDR1, TNF, ANAPC7, HLA-DOA, PPP1R10, H2BC4, PRRC2A, COL11A2

Column: Table1.XLSX-Graves_disease-Gene_symbol
Caption: Click here for additional data file
Genes (217): TRIM40, TAP1, GNL1, RSPH1, NFKBIL1, CNOT11, LY6G5B, MDC1, DHX16, LST1, CEP128, PYCARD, ZNF48, HMGA1, EHMT2, C4B, HLA-DMA, CYP20A1, HLA-DQB2, HSPA1B, TAP2, BCKDK, FBRS, RTKN2, HLA-B, APOM, PRR14, ZBTB12, NELFE, B3GALT4, NBEAL1, RAPH1, DDAH2, H4C4, HSPB1, RXRB, KDM8, CYP21A2, RPS18, VPS52, CTLA4, CCHCR1, PRRC2A, SAPCD1, SRCAP, FBXL19, HIRIP3, TRIM39, FKBPL, PPP1R10, BCL7C, CSNK2B, ZBTB9, PSMB8, ABCF1, ZKSCAN8, DDR1, FLOT1, PRRT1, WDR46, TNXB, C2, NEU1, ZBTB22, H3C2, ATAT1, WHR1, MICB, HLA-DOB, NUDT3, DAXX, FCRL3, PBX2, HLA-DRB5, RNF39, COL11A2, AGER, H2AC13, NRM, PACSIN1, TRIM10, HLA-DOA, PSMB9, DDX39B, MYL11, HLA-DPB1, TSHR, IER3, VARS1, ABHD16A, C6orf47, IL4R, DXO, ZNF629, MSH5, HLA-DPA1, TAPBP, ZNF747, STX1B, H1-4, GABBR1, NCR3, TAOK2, LTB, POLR1H, HLA-DRA, RPP21, H2BC17, NKAPL, SETD1A, ZNF764, ZBTB21, TRIM26, ZSCAN31, ATP2A2, TMEM219, TNF, RNF5, AIF1, BOLA2B, HLA-G, GTF2H4, HFE, ANAPC7, BTN1A1, HLA-F, LTA, EGFL8, PPT2, TMPRSS3, ALDOA, H2BC15, PPP1R18, C6orf136, RING1, ATXN2, HVCN1, TRIM31, ACAD10, MPIG6B, CLIC1, TUBB, GPANK1, LY6G6C, HSPA1A, CREG2, KIFC1, H2AC11, OR2B6, PRSS8, ORAI3, H2BC9, PFDN6, ZNF311, POU5F1, RPL6, HSPA1L, BTN3A3, CD28, FUS, UQCC2, PRR3, ITPR3, LSM2, ZNF668, H2AC15, PHF1, HLA-DMB, BRAP, ATF6B, CTF1, VARS2, AGPAT1, BRD2, SKIC2, RGL2, ATP6V1G2, STX4, IFT81, FCRL1, VWA7, NOTCH4, CUX2, SLC39A7, TRAFD1, C4A, PPTC7, PGBD1, CUTA, HLA-A, HLA-DQA1, LY6G6F, LY6G5C, WDR12, PPP1CC, PRSS53, MRPS18B, PRSS16, ZNF785, HSD17B8, TCF19, SYNGAP1, BAG6, PRSS36, ZNF267, KAT8, VKORC1, ABI2, ZNF768, H4C9, TRAT1, ZNF646, GPSM3, SMIM29, PPP1R11, H2AC6, HLA-E

Column: Table1.XLSX-Rheumatoid_arthritis-Ensembl_ID
Caption: Click here for additional data file
Genes (211): BRD2, HSPA1L, FANCE, H2BC4, GAL3ST4, ZKSCAN8, GPANK1, GINM1, IER3, BTN3A3, XPO5, SKIC2, ZSCAN16, MRPS18A, RPS10, RING1, FKBPL, SLC22A7, MRPS18B, HLA-DQA1, MAPK14, HFE, AARS2, DAXX, RXRA, LEMD2, H2BC11, LY6G5B, HSPA1A, ZKSCAN4, BRPF3, RGL2, TRIM26, GMNN, HLA-DMB, ATP6V1G2, CYP21A2, ARMC2, HLA-DPA1, C4A, TRIM27, HLA-DPB1, TEAD3, ZSCAN31, ABHD16A, SCUBE3, RNF5, H2BC5, AGPAT1, HLA-DOA, CD226, BAG6, GNL1, DRC5, ARHGEF10L, NOTCH4, C6orf136, VPS52, CCHCR1, EHMT2, CEP57L1, GTF2H4, ANKS1A, ZBTB22, RANBP9, PILRA, PPP1R11, VWA7, PFDN6, RSPH9, CSNK2B, LST1, TBXT, RXRB, TRIM10, PACSIN1, TRIM39, LTB, HLA-F, AGER, TNXB, H3C4, HLA-DMA, EGR2, PPT2, PHF1, BNIP5, AIF1, HLA-DQB2, EGFL8, GPSM3, WDR46, TJAP1, ATAT1, NKAPL, VARS2, HSP90AB1, CFAP410, IQGAP1, C6orf47, PVRIG, TRIM40, PRR3, SLC39A7, TAF11, FKBP5, KATNA1, POLR1C, HLA-DRB5, MDC1, SYNGAP1, H1-4, HLA-DRB1, MCUR1, CUTA, BTN1A1, TAPBP, SMIM29, CSTB, GTPBP2, SLC26A8, DYNLRB1, RTKN2, LY6G6F, HMGA1, KIFC1, MPIG6B, RSPRY1, NEU1, ZBTB12, LTA, UQCC2, DXO, TNF, MICB, RAMACL, NFKBIL1, HSPA1B, LY6G6C, OR2B6, TAP2, NRM, TAB1, HLA-DRA, PPP1R10, HLA-DQB1, PPP1R18, GTPBP1, PLD4, DHX16, FLOT1, ZNF165, MSH5, ABCF1, POU5F1, ATF6B, LSM2, DDAH2, ZC3H12D, RPS18, TUBB, PRSS16, H4C8, RNASET2, PPIL4, PRRC2A, WHR1, LY6G5C, HLA-DQA2, SLC29A1, PBX2, SAPCD1, H2BC15, HLA-DOB, PSMB8, H2AC11, RPP21, HLA-E, VARS1, TCF19, C4B, GABBR1, COL11A2, LRP11, NELFE, NOL7, TAP1, TRIM31, DDR1, ICOS, H2AC13, CCR6, PRRT1, POLH, B3GALT4, C2, PANK4, SLC35B2, RALY, LATS1, ZNF311, CD83, APOM, CLIC1, SDHB, NCR3, ZBTB9, TMEM151B, PPARD, HSD17B8, DDX39B

Column: Table1.XLSX-Rheumatoid_arthritis-Gene_symbol
Caption: Click here for additional data file
Genes (218): TRIM10, DRC5, LSM2, UQCC2, NUDT3, PPARD, EHMT2, CD226, HLA-DRB1, H2BC15, TRIM27, GINM1, TNXB, ZNF311, PACSIN1, LTA, TUBB, TAP1, TRIM39, PPP1R11, HSPA1B, RING1, ABCF1, GPSM3, TCF19, ZC3H12D, XPO5, TJAP1, HSPA1L, TRIM31, HSPA1A, PRSS16, DDR1, HLA-F, H2BC9, NCR3, PPP1R18, BTN3A3, LY6G5C, GMNN, H4C9, H2AC8, ZKSCAN4, PBX2, MICB, IQGAP1, BRD2, B3GALT4, ANKS1A, C6orf136, PPP1R10, HLA-DRA, LATS1, CD83, MDC1, MPIG6B, GTPBP1, CCR6, RPS18, TRIM26, RPS10, HFE, LY6G6C, ARHGEF10L, POU5F1, TRIM40, IER3, ATAT1, ICOS, WDR46, LY6G5B, VARS2, PLD4, DHX16, BRPF3, PANK4, DDX39B, HMGA1, GABBR1, ZKSCAN8, CFAP410, H1-4, RXRB, RTKN2, NOL7, LY6G6F, MCUR1, HLA-DRB5, HLA-DQA2, HLA-DMA, BNIP5, KIFC1, VARS1, H3C10, NELFE, H2BC5, PPT2, LTB, TBXT, HLA-DQB1, GTF2H4, H4C8, ABHD16A, ZNF165, AIF1, PHF1, RANBP9, SDHB, HSD17B8, MSH5, RSPH9, RAMACL, SLC22A7, MRPS18B, GTPBP2, RNASET2, DDAH2, VPS52, HLA-DQB2, DAXX, POLH, CSTB, CEP57L1, WHR1, H2AC15, PRRC2A, NFKBIL1, RALY, RSPRY1, H2BC11, CCHCR1, FKBP5, LST1, FANCE, TEAD3, SLC26A8, EGFL8, PRRT1, SMIM29, H4C4, DYNLRB1, PPIL4, TAP2, CYP21A2, H2AC13, C4B, ATF6B, SYNGAP1, HLA-DMB, LRP11, CUTA, HLA-E, HLA-DOB, TAB1, AGER, HLA-DPA1, ATP6V1G2, PVRIG, FLOT1, SCUBE3, NEU1, BTN1A1, RNF5, SLC35B2, SKIC2, GNL1, MRPS18A, CSNK2B, PSMB8, PFDN6, GPANK1, TAF11, PRR3, PILRA, SAPCD1, NOTCH4, AGPAT1, H4C12, TAPBP, GAL3ST4, CLIC1, APOM, POLR1C, H2AC11, COL11A2, ZBTB12, RGL2, RXRA, HLA-DPB1, OR2B6, TMEM151B, C2, NRM, EGR2, ZSCAN16, ZSCAN31, NKAPL, VWA7, ZBTB9, BAG6, HLA-DQA1, RPP21, LEMD2, SLC39A7, DXO, C4A, AARS2, HSP90AB1, ZBTB22, SLC29A1, HLA-DOA, H3C4, C6orf47, KATNA1, MAPK14, ARMC2, FKBPL, TNF

Column: Table1.XLSX-Cerebral_aneurysm-Ensembl_ID; Table1.XLSX-Cerebral_aneurysm-Gene_symbol
Caption: Click here for additional data file
Genes (8): CNNM2, ESS2, IGF2, NPIPB15, BET1L, TMEM184C, NT5C2, PRMT9

Column: Table1.XLSX-Congestive_heart_failure-Ensembl_ID; Table1.XLSX-Congestive_heart_failure-Gene_symbol
Caption: Click here for additional data file
Genes (9): SOCS3, MED1, FBXL20, GAR1, GPATCH2, EPHB4, CSTF2T, BNIP5, ENPEP

Column: Table1.XLSX-Ischemic_stroke-Ensembl_ID; Table1.XLSX-Ischemic_stroke-Gene_symbol
Caption: Click here for additional data file
Genes (29): CFAP73, TAF5, NEURL1, ERP29, BCAR1, ATP2A2, SLK, SH2B3, PDCD11, CNNM2, PPP1CC, SH3PXD2A, PABPN1, PPTC7, CUX2, STN1, BRAP, IFT81, CALHM1, HECTD4, RPL6, SDS, TRAFD1, HEXIM1, MAPKAPK5, HVCN1, ATXN2, NAA25, COL17A1

Column: Table1.XLSX-Peripheral_artery_disease-Ensembl_ID; Table1.XLSX-Peripheral_artery_disease-Gene_symbol
Caption: Click here for additional data file
Genes (24): SLC2A4, HES7, HNRNPA2B1, DHX38, MRPL40, ALOXE3, AP1G1, C22orf39, HP, PER1, DLG4, RNF222, TMEM102, RPL26, RANGRF, HOXA1, POLR2A, LGALS4, ZNF19, FXR2, MICAL3, GPS2, YIPF2, GABARAP

Column: Table1.XLSX-Osteoporosis-Ensembl_ID; Table1.XLSX-Osteoporosis-Gene_symbol
Caption: Click here for additional data file
Genes (7): EML6, HIC1, RNF146, ITPKA, C4orf36, NDUFAF1, PFKFB3

Column: Table1.XLSX-Chronic_hepatitis_B-Ensembl_ID
Caption: Click here for additional data file
Genes (119): ABCF1, CLEC16A, HLA-DOA, RGL2, BAK1, AGPAT1, GNL1, RNF5, MSH5, LY6G5B, NEU1, CDKN2A, LST1, LSM2, TRIM39, PPP1R18, TAP1, MDC1, HLA-DOB, ZBTB22, NFKBIL1, LY6G6C, EHMT2, DDR1, CCHCR1, PSMB8, POU5F1, TNF, LTB, FLOT1, DAXX, RPS10, NOTCH4, C2, LTA, AIF1, ATF6B, NELFE, PACSIN1, SYNGAP1, APOM, PRRC2A, PPT2, NRM, FKBPL, C6orf136, ABHD16A, RPS18, GPANK1, H2AC11, TNXB, SAPCD1, CLIC1, HLA-DPA1, VPS52, PRRT1, HLA-DPB1, VARS1, TRIM40, BTN3A3, RPP21, CUTA, WDR46, PFDN6, GPSM3, PPP1R10, LY6G6F, C4A, UQCC2, KIFC1, AGER, MPIG6B, WHR1, RXRB, CYP21A2, HMGA1, SMIM29, PHF1, EGFL8, HSPA1L, RING1, VWA7, B3GALT4, MICA, PRR3, COL11A2, HLA-DQA1, TAPBP, HSPA1A, LEMD2, SLC39A7, TUBB, IER3, HSPA1B, BRD2, MRPS18B, BAG6, DXO, ATP6V1G2, ZBTB9, GTF2H4, ZBTB12, TRIM10, HLA-DRA, HLA-DMB, HSD17B8, BTN1A1, PBX2, C4B, C6orf47, CSNK2B, HLA-DQB1, ATAT1, HLA-DMA, LY6G5C, VARS2, DHX16, TCF19, DDAH2

Column: Table1.XLSX-Chronic_hepatitis_B-Gene_symbol
Caption: Click here for additional data file
Genes (123): WDR46, EGFL8, LY6G6C, NELFE, HLA-DMB, VWA7, SYNGAP1, H4C4, MDC1, MPIG6B, FLOT1, FKBPL, C6orf47, NEU1, GPSM3, TAPBP, PPP1R10, H2AC11, GNL1, TNF, LTB, NRM, BTN3A3, PPT2, AGER, PRRC2A, ATAT1, EHMT2, DXO, HLA-DQB1, DDAH2, DAXX, PRR3, BRD2, PHF1, TNXB, ATF6B, B3GALT4, HSPA1B, HLA-DRA, RXRB, H2BC9, BAG6, SLC39A7, HSPA1L, LY6G5C, HSPA1A, C4B, PACSIN1, SAPCD1, RPS18, WHR1, CCHCR1, DDR1, ZBTB22, SMIM29, PPP1R18, UQCC2, CUTA, GPANK1, HMGA1, BAK1, PFDN6, GTF2H4, POU5F1, HLA-DOA, HLA-DMA, LST1, NOTCH4, COL11A2, TRIM10, CLEC16A, TRIM40, NFKBIL1, PRRT1, RNF5, CDKN2A, AGPAT1, LY6G6F, C2, ZBTB12, LSM2, VARS2, HLA-DPB1, CLIC1, VARS1, MRPS18B, APOM, C4A, IER3, HSD17B8, PBX2, KIFC1, RPS10, CSNK2B, ATP6V1G2, ABHD16A, C6orf136, CYP21A2, AIF1, PSMB8, HLA-DQA1, BTN1A1, RGL2, NUDT3, LY6G5B, ZBTB9, HLA-DOB, HLA-DPA1, ABCF1, MSH5, LEMD2, DHX16, RING1, LTA, TRIM39, RPP21, H4C9, TCF19, VPS52, TUBB, TAP1, MICA

Column: Table1.XLSX-Chronic_hepatitis_C-Ensembl_ID; Table1.XLSX-Chronic_hepatitis_C-Gene_symbol
Caption: Click here for additional data file
Genes (62): NFKBIL1, ZBTB12, MRPS25, NOTCH4, C6orf47, DDR1, PPP1R18, HLA-G, GGN, ABHD16A, FKBPL, ZFP36, TRIM10, CLIC1, ATAT1, RPP21, HLA-E, GTF2H4, DHX16, GNL1, GPSM3, PAF1, PPP1R10, LSM2, SAPCD1, PRRT1, HNRNPL, TIMM50, APOM, VARS1, NEU1, HLA-DRB1, ATF6B, LY6G6F, PRR3, PPT2, TRIM39, MRPS18B, TRIM31, PBX2, CCNP, PSMC4, ABCF1, HLA-A, BAG6, C6orf136, WHR1, ZNF546, C2, CLC, HLA-F, TRIM26, HSPA1A, MDC1, NFKBIB, LY6G6C, ZNF780B, TRIM40, MPIG6B, EGFL8, NRM, MRPS12
